Paper: PMC9777496
Gene lists read by software from the paper's tables and supplementary files (Rummagene). Names were converted to human gene symbols, whatever the organism studied; row order is not kept.

Column: cimb-44-00398.nxml--Name_of_Gene
Caption: using IQ SYBR Green Supermix (Bio-rad, BR1708882). Primer sequence is represented in the following **Table 1**  Primer sequence used in RT-PCRMCM4CDC7CCNB2CHEK1CXCL12IL6STRUNX1T1IGF1
Genes (8): RUNX1T1, CXCL12, CHEK1, IGF1, CCNB2, IL6ST, MCM4, CDC7
